Source: Rummagene, which extracts columns of genes from supplementary tables. Genes are given as human symbols even where the study used another organism, and not in the table's order.

Genes (168): AARS2 ABCC9 ACAD9 ACADVL ACTA1 ACTC1 ACTN2 AGK AGL ALMS1 ALPK3 ANKRD1 ANO5 APOA1 ARSB ATPAF2 BAG3 BRAF CALR3 CASQ2 CAV3 CAVIN4 CHRM2 COA5 COX10 COX14 COX20 COX6B1 CPT2 CRYAB CSRP3 CTF1 CTNNA3 DES DMD DNAJC19 DOLK DSC2 DSG2 DSP DTNA EMD EPG5 EYA4 FAH FHL1 FHL2 FKRP FKTN FLNA FLNC FLT1 FOXD4 FXN GAA GATAD1 GET3 GLA GLB1 HADHA HADHB HCN4 HFE HOPX HRAS HSPB7 IDH2 IDUA ILK JPH2 JUP KCNQ1 KRAS LAMA2 LAMA4 LAMP2 LDB3 LMNA MAP2K1 MAP2K2 MIB1 MLYCD MMUT MRPL44 MYBPC3 MYH6 MYH7 MYL2 MYL3 MYLK2 MYOZ1 MYOZ2 MYPN NDUFA1 NDUFA11 NDUFAF1 NDUFAF2 NDUFAF3 NDUFAF4 NDUFAF5 NDUFB3 NDUFS1 NDUFS2 NDUFS3 NDUFS4 NDUFS6 NDUFV1 NDUFV2 NEB NEBL NEXN NF1 NFKB1 NKX2-5 NRAS NUBPL PCCA PCCB PDLIM3 PKP2 PLEC PLN PNPLA2 PRDM16 PRKAG2 PSEN1 PSEN2 PTPN11 RAF1 RBM20 RIT1 RYR2 SCN5A SCO2 SDHA SDHAF1 SGCA SGCB SGCD SGCG SHOC2 SLC22A5 SLC25A20 SLC25A4 SOD2 SOS1 SPEG SYNE1 SYNM TBX20 TCAP TGFB3 TMEM43 TMEM70 TMPO TNNC1 TNNI3 TNNI3K TNNT2 TPM1 TRIM54 TRIM55 TRIM63 TSFM TTN TTR TXNRD2 VCL
Column: hcg-15-e002981-s002.xlsx-Table_I-Gene

Paper: PMC9622377
